Source: Rummagene, which extracts columns of genes from supplementary tables. Genes are given as human symbols even where the study used another organism, and not in the table's order.

Genes (1545): AEBP1, RUNDC3B, MFHAS1, DPP4, EDAR, TCHHL1, ARMH2, TMEM35A, ZNF576, HEATR6, SLC9B2, OTX1, PMAIP1, RNASE4, ATF7IP2, TRPV5, DRC10, CHST2, ADAM12, CUX2, SRMS, TAS1R1, RIOX2, PCDH7, FHL3, KRT39, STK32C, STEAP1, LIPH, IL19, SEZ6, STRA6, NCDN, IFNGR2, SOCS1, CDC20B, SYT6, KCNIP3, CCDC85C, APTX, FAM162B, ANKRD31, KNG1, FBXO24, LRRC4C, KLHL35, IQANK1, TNRC6B, TST, GRAMD4, CRYBG2, CDYL2, CYBB, PTPRE, LMNB2, ADAMTS17, PNPLA1, IL18, CCR9, CCL11, ARAP3, SLC9A2, GALR3, ARID3B, SLC4A1, SLC7A8, PIK3R5, VRK1, CRYBG1, CACNA1F, NDST3, SEMA3B, QPCT, HESX1, AKAP12, PNP, GPSM1, LRCH2, WDR26, IFNAR1, MOGAT2, CEP126, GALNT1, PRR15, MS4A10, RYR3, LRRN2, RFTN1, PEX5L, TTLL11, FADS2, TCP11L2, TP53I11, VSTM5, ANKEF1, AHSG, USH1G, CDHR5, TSNAXIP1, SCNN1G, SEMA5A, RNASE10, CPEB1, PYROXD2, PPARD, PITHD1, EML6, GRIA2, ADCY2, MPP4, LHFPL1, FHAD1, MTCL1, PLEKHF1, FZD10, SH3BP5L, TTK, SRPX, CYP26B1, EAF2, VWA2, AARD, KRT72, PRSS36, CRACR2A, TRIM47, ATP10B, FYN, ARHGAP39, KIF26A, LGR6, DHX58, SLC2A5, CRISP3, CD177, COL28A1, ARID3A, ACSM5, SLC7A9, GRIA1, EVA1B, R3HDML, CCNF, KRT75, RORB, SLC29A2, SEMA3F, FCHO1, MAGI3, NSG2, SPIN4, CDKN2C, MCUB, SCTR, KIF21B, HKDC1, MRAS, CHST11, PPP1R27, SLC4A8, ARR3, DTL, WDTC1, MSI1, WNT3, NGEF, LRRC15, WLS, WNT11, TF, SORBS2, PCSK5, LHX6, NKD1, AMIGO1, IL12RB2, STEAP3, ADA, OLFML2B, RASSF4, C2CD5, KCNS1, MDK, PPEF2, TOX3, UBE2D1, CORO2A, BPIFB6, LRP3, FCHSD1, RC3H1, HBEGF, TSC22D2, SMPDL3A, PLCG2, PLAGL2, TMEM132A, BCL2L1, SPOCK1, LRRC17, CCL2, LGI3, TLL2, WNT6, PTCHD1, DCHS1, GP5, KCNK2, DDC, FMNL3, SYNGAP1, TYROBP, KRT35, FRMD4A, ASB15, GRM4, BAZ1A, SLC24A4, DDX59, SYT12, SACK1D, CD84, FBN1, ALDH1A1, DGKD, LYG2, EGR1, GJB7, RASSF9, DIRAS2, COLEC12, KCNQ4, GASK1A, CCDC160, DVL2, MBNL3, PSD2, LMOD2, ACTN2, ASTN1, LGI1, COL11A2, CRYBG3, KIAA1549, KCNK3, NMI, A2M, VGF, AGAP1, CLIC5, HSPA12A, RMI2, RNF25, LIPT2, TSPAN11, LMAN1L, NAV3, PRSS53, GALNT3, ACTA2, LOXL1, IQSEC3, EHD3, RASSF2, MDFIC2, NOS3, APCDD1, RPRML, APOD, SNX29, ADIRF, TAS2R41, CTTNBP2, ST3GAL1, ALOX15B, BICD1, IL10, NPY1R, GAS2L3, SLC25A37, C1orf115, KIFC1, TNIP3, IVL, NXPH4, PTGIS, IRF4, RGS8, NUP210, SLC13A5, NUPR1, FABP9, GPR153, FMN1, CD48, SLC38A11, FGFR1, NRTN, IGFBP4, MATCAP1, ACKR4, WIPI1, AGR2, HRH3, CFAP46, UBE2H, C1QL2, SLC66A2, ANGPTL7, EFHC2, TINAG, KIAA1755, SLC20A2, RASL11B, GRIK4, RASL10B, TECTB, ZDHHC18, CYRIA, ASTL, MARK4, SLC9C1, GPC1, SEMA6D, ADRA2B, NPTX2, HHIP, NETO1, TSPAN5, NAV2, LYST, PLD5, FABP5, ACACA, BPI, SMPD3, STPG1, TMC2, FADS6, BIN2, ADAMTS13, KIF2C, ALOX5AP, TET1, PSORS1C2, EPB41L3, NRAP, ADAM8, LXN, DLG4, CXXC5, KRT82, CFAP45, DNAJC6, GJA1, KRTAP27-1, TTC7B, COL6A3, GDAP1, FAM234B, LZTS1, DNAH10, CABYR, MAP6, SIX2, HS3ST1, PHLDB2, CALY, DRC11, GMFG, KLF12, CHAC1, FRS2, NES, HNF1B, RLBP1, CAMK2B, C2CD2, GFRA2, GPR35, PRSS33, SLCO2A1, PALM2AKAP2, PLA2G2F, MAN2B2, CNGA2, PRR11, LNP1, BFAR, CHP2, PLK2, KLHL23, SCP2D1, MYCBPAP, RASSF5, SDS, MPST, CSNK2A2IP, B2M, FAM13C, POR, KRT78, CA14, FAM184B, KRT36, OTUB2, CDCA2, ZC3HAV1L, FOXH1, UPK1B, KLB, ALAS1, CHST8, EFHD1, CAVIN4, SLPI, RIMS4, PADI1, BMERB1, HCN3, ANKS1B, CCK, ABI3BP, EPHA2, FKBP10, FKBP7, STPG2, INSIG1, MYO5C, IL15, ATP1B2, KCNJ13, CDH24, UPK2, CHRM2, CPNE5, LPCAT3, PACC1, DNTT, IGF2BP2, P3H4, SERP2, SLCO5A1, LAMC3, ALDH1A3, DAPK1, TIGD3, DOCK10, TRPV3, ENPP6, PHYH, CYP24A1, C5orf46, ADGRG7, WNT5A, LHFPL3, SPHKAP, ADAM32, GARNL3, KCTD21, TPX2, IRAG1, SPRED2, ZNF428, GLT6D1, FBXW8, DOCK5, GNB5, SPC24, OAF, KRT77, KRT28, CBX4, RBFOX1, AQP5, GFRA1, CRH, CYP2E1, SKOR1, KRT74, BUB1, MT4, PPFIA4, ACTC1, ST3GAL5, KCNH2, KCNJ10, LRSAM1, PRDX6, PLEKHA2, PIMREG, CHST7, CXCR6, MST1, PTPRG, INSYN1, WNT8B, FYCO1, CNNM1, NLRC5, SKA3, CCT6B, SERPINF1, TLE4, BCAT1, SEPTIN3, FLRT1, FOXN1, RBP1, KBTBD11, ACP3, DUSP5, ILDR2, CLSTN3, IL1R2, FAM43A, NECTIN3, MOCS1, NXPH3, DNAI1, GALNT6, RCN2, BATF2, BEAN1, SOX6, ST8SIA5, DLX4, SLC7A11, SEZ6L, GAL, EMX1, FBLN1, NCAN, ST8SIA4, HPSE, UHRF1, SLC27A1, BCL9, ST3GAL6, MAPDA, KRT31, COL16A1, VASN, CTH, HCAR1, TYR, CCL1, PEBP4, CYP2D6, CITED1, B3GNT8, CD4, NME9, JAKMIP3, KBTBD8, NRG2, COL10A1, ST8SIA2, PDE4A, KCTD11, NRP2, KLHL24, DIRAS1, CXCL2, PCYOX1L, TNNI2, ERBB4, LRTM1, TTLL4, SLC23A1, PABPC1, HEY2, ZSWIM5, GPR161, AWAT2, PDE6B, WDR72, NPC1, PPP1R13B, CCDC68, TRPM1, CAMK1D, CTNS, OMD, SLC7A13, CTIF, TCF7, DLG2, CAMK1G, PSTPIP1, ASPG, GAS2L2, SHISAL1, DUSP14, THNSL1, BEND6, SLC26A5, SLITRK6, PMP2, SLC4A9, SLC38A3, SLC26A3, CENPF, PALM3, PLCB4, C17orf67, NEXN, CACNA1S, GEN1, ATG2A, F5, SCMH1, MMP9, GNAT1, WNT10B, TCF24, FOXRED2, PRM1, ALB, NEFL, MZB1, CDK15, CNPY4, CDC42EP2, ADAT1, PTK7, C1QA, KLF9, BFSP1, ADAMTS18, RNF17, EMILIN3, KRTAP11-1, SORBS1, STK36, NREP, KCNJ11, FOXE1, OVOL1, TSPAN33, C4orf17, CCL4, ABHD2, XCR1, TGM7, CELSR1, SYNE4, PLB1, PCYT1B, CTHRC1, MXD1, CTPS1, GTPBP2, NEU2, ACAA2, SLC28A3, DIRAS3, SAMD5, SNCAIP, LRRC3B, NR2F2, MSC, DMXL1, COL19A1, CA5A, ADGRG5, ARHGDIB, CEP15, CPLX3, LRAT, KRT15, IL7, TNNC2, PPP2R2C, SLC3A2, ZDHHC19, DRC1, ELAVL3, CEL, CKB, GZMK, KRTAP17-1, ITGA4, ASIC2, HEXB, DBH, FOXF1, PAH, SLITRK4, PRKCE, CALML4, DUSP2, CCL27, UCK2, ABCA3, SH2D3C, PLAC8L1, AGTR1, NPTX1, IDO1, GABRP, LPGAT1, CRACR2B, GDPD5, BAMBI, ITGB6, EDNRB, CDH4, KIF14, VAV3, HSF4, CLDN10, RNF222, CA2, DPF3, AJAP1, ATG4B, SMAD7, TM4SF18, ALDOB, GPR156, PKIG, MAP3K6, TRIM59, SPA17, OTOP2, IGSF11, NFATC4, EFR3B, SEL1L2, XDH, ELF5, GPR15, TLR4, BANK1, ST6GALNAC3, FAM3B, NT5E, BEST4, SYT17, PYCR1, STEAP4, CDH5, EFCAB12, PLEKHD1, KCNG2, SEC14L5, TMEM232, DLX3, MECOM, MLANA, ERC2, CYBRD1, OLFML2A, UAP1L1, TNFSF4, HK2, CLDN14, SLC22A14, PLP1, GPNMB, ICAM2, IYD, NEK2, NMRAL1, ADAM23, NCALD, ACKR2, SHISA3, TIPE1, SV2C, ADCY1, PADI3, ECI2, FAP, DEUP1, KANK4, VSIG10L, MYO7A, IFT57, GPR18, SLC9A5, PXK, PTPRC, PTPN5, PLSCR1, TBKBP1, LRRC74A, SLC16A6, AGPAT2, RAB15, TMEM51, ROBO1, VEGFD, C1orf87, FGFBP3, ZNF366, SLC14A1, ASB11, SYNE3, DTHD1, DNAJC7, AFAP1L1, BBS12, SIDT2, DUSP8, CCL5, GULP1, TMEM181, CIB4, ACOXL, CAPN8, GCAT, ADGRL4, AP3M2, BCL2L15, CRAT, RTTN, IL34, TEKT5, AMMECR1, CCL22, RAP1GAP, CRTAC1, CD8B, BHMT, TC2N, METTL9, HAL, ZNF891, TESMIN, CRTAM, PROSER2, CXCL8, SLC35F2, ROR1, LPIN3, ZHX3, GPRIN2, COL1A1, SLC5A9, VWA5A, PPP1R10, SYCP2, RHCG, HNF4A, SUSD1, PRR5L, LEF1, LCP2, PPP1R36, JMY, TMEM47, SBSPON, HEPHL1, PLEKHG4, PIK3R6, GOLGA7B, SPRY4, PEAR1, NIPAL3, AKR1C2, CPLX2, RAB6B, MX1, TMEM266, ASPA, KDR, PGM2L1, DUSP4, ERI1, CENPA, FABP4, PARP14, BPIFB2, S100A8, PADI2, GFPT2, ENGASE, TESC, SIK2, WFDC2, LNX1, ALOX15, IGFBP2, TGFB1I1, IFTAP, PCOLCE, DPYSL4, ARHGAP25, MLLT3, MAPKBP1, PTBP2, TMEM231, TREH, PLA2G7, CERKL, ASTN2, TRIM36, TM4SF4, NRG1, NNMT, IKZF2, SEPTIN12, PTH, FABP7, P4HA3, SERPINB13, ADGRB1, BMP1, ZDHHC8, SLC7A2, CHD3, HAS1, HOXD8, GPX3, ANPEP, ASB16, MDFI, TRAK2, ALOX5, ARHGAP29, SPSB4, MKNK1, C8B, DPYSL2, MSX1, CPT1A, MYPN, CCDC92, TSPAN18, GDF15, PLCD1, ANKUB1, FHL2, UCHL1, DDX25, RHCE, HERC4, HERC6, LRIT1, NR1H4, S100A3, CYSLTR2, CREG2, RNF39, CDH3, MAOB, SELENBP1, PRRT1, KNCN, PRKAA2, HUNK, GATA4, C1QTNF2, TNFRSF13C, EFNB3, SH3BP4, ZNF385B, PPP2R1B, ZNF423, CHST15, EHD4, CDK18, TENM2, DDAH2, TYRP1, MAFF, MAMLD1, DPYSL3, RCSD1, RCOR2, CD2, APOBEC1, HCN2, CYP2F1, SLC17A1, SEMA4F, KIF22, ABCA6, VWDE, ZNF185, ZFPM1, FAR1, CAPS2, AZIN2, EDNRA, GCKR, ACAP1, WSCD1, CER1, DCLRE1B, FAAH, PHYHIPL, DAGLA, SLC29A4, SERPINB7, EN1, CLDN3, RBFOX3, PDE2A, TGM6, GPX2, KRT40, RTN4IP1, DNAJC12, ZFHX4, SLC49A4, HJURP, MELK, S1PR3, RANBP10, PTGES, SHH, VWA8, VIPR1, IRF1, NCEH1, DOK2, PROCR, MGAT4C, SLC6A7, MRC2, TRIOBP, CYFIP2, BCL2L14, PTPRD, HSD11B1, AAK1, GSG1, SLC25A42, EIF4G1, NPHS1, SLC6A14, AIPL1, ATP6V0A4, RGS9, GCNT1, ANKRD40CL, VWF, H1-0, KRT85, MFAP4, MESP2, INTS7, FADS1, LCP1, MAP1A, PDCL2, PPME1, EGR4, COL14A1, PAPSS2, ASPHD2, GGT5, CTSZ, ENTPD3, H2BC5, MCIDAS, NT5DC2, MMP20, ITPRID1, DESI1, SPTBN5, CACNA2D3, ATP13A5, GNB4, NID1, INSC, FABP6, FGF22, KRT27, MARCHF3, CCR1, ADAM28, WNT10A, DNASE1L3, TMEM178A, GPR157, OPRM1, ST8SIA1, RGS5, SPAM1, SGK2, NYNRIN, ENDOD1, ZMYND12, RASGRP3, NHSL2, LRRC49, CD53, RFLNB, PTS, HSPG2, GINS3, RIMS2, LENG8, KRTAP16-1, TNFSF12, SERTM2, ASS1, DAPP1, MERTK, PDZRN4, H2BC21, TNF, TRPV2, ZNF831, STC2, NMU, TMTC1, DIO3, LY96, TNFSF18, PIEZO2, SLX4, LRP6, PRDM1, KRT25, SRGN, IFI44L, CCR4, SLC40A1, CAMK2A, CARD11, TRPM6, FNDC4, NALCN, LSMEM1, KCNS3, AGXT, ATP6V1G3, TMPPE, IRGQ, PRKCB, CHST4, POU2AF3, CPLX1, RORA, GPR155, CXXC4, ARMH4, RDH12, C16orf89, GALNT16, ACER3, LDHD, ME1, RAVER2, GPR68, CACNA1I, FNDC5, RGS16, KIRREL3, CTSH, ADAMTS10, SLC35F3, LRRC4, ARHGEF6, ATAT1, APOA4, TP53INP2, CDC42EP1, KCNN4, MANEAL, EPHB2, KCND1, EBF3, CNRIP1, UCP3, SLC24A5, RAMP1, ZFR2, RELL2, TMPRSS11A, CLDN17, SLC16A13, CADPS2, UNC5B, EMB, TTC6, ALKAL2, MAF, ADAM9, SCGN, ANO3, PHLDA1, ACADVL, NAGS, HID1, CALML5, PRKG2, PDE7B, SLC6A19, MT1A, RGL1, IFNE, MAST4, VSIG8, GUCA1B, SPAG16, NLGN3, MGP, MATN4, SLC25A48, TSPO, OTOA, C12orf56, S100Z, FETUB, LTF, PGAP4, ABLIM3, PRR9, HSPA14, TNFRSF19, LMX1A, DNAH17, GALP, ITGB3, TENT5B, PTCH1, KCNE4, GPRC5D, LRCH4, TSPAN15, EMP2, FOXP2, TMEM92, GPSM2, MARK1, SCUBE1, C2orf72, ANKRD33B, MCM10, ASB4, FHOD3, SLC5A7, RMND5A, SLC30A1, CSDC2, PDE4B, ABCD1, IGSF6, CCNO, DIPK1C, HEYL, DEPDC1, JAK3, RUSC2, APLP1, FAM20A, THBS4, FBN3, PLEKHG2, TICRR, TOX, C3, ACOT7, GLIPR2, COL27A1, CA10, DENND2D, EGR3, KRT26, NXPH2, SPTB, LGALS2, CDON, SLC6A12, STOX1, JAM3, BMP4, ADAMTSL2, SLC13A2, LDHB, KRT84, POPDC1, SLC2A9, KIT, MKNK2, NOX4, LRRN1, SNAP25, MOB3B, PPP3CA, CHIC2, TKTL1, SCN4A, HAPSTR1, VPS37D, NOTUM, PDE3A, CHST1, SLIT1, VXN, BCO2, RNF180, PADI4, HPGDS, TXNRD1, PAK5, BLVRB, SULF1, SLC6A17, ZFYVE19, DCBLD2, PLA2G4B, GLP1R, DAPL1, PAPPA, SFXN5, ARL4C, CD69, FAM222A, AMPD3, CHRNA4, IGSF9, DLGAP5, NEIL3, TMEM140, RUNX2, CFTR, DTNA, RAI2, LOXL2, GPRC5A, NUP62CL, ABLIM1, SYT7, PMEPA1, DLX2, NUTM1, GFM2, OLFM1, CRISPLD2, MARCO, IGFALS, ZMAT1, PTPRK, SLC10A2, USP13, PIP5K1B, AMBP, CDH16, AMBN, LRFN2, NTM, UPP1, NSMAF, RBP2, MT3, SORCS2, CCNA1, LMBR1L, SUCLA2, DLGAP3, RNF128, GAN, DNAJC18, RHOQ, ATOH8, DEPP1, PLA2G10, EPG5, OSBPL1A, ANK1, SEMA4A, LGALS4, SNCG, FABP3, POU2AF1, EVA1C, GJB1, AXIN2, LIPE, CASKIN1, DGKI, EXOC3L2, TARS3, NRIP3, SLCO3A1, MYL10, LRRC32, CRNN, SKA1, ADORA1, PRSS56, ARHGAP9, NABP1, VWCE, CES1, PHACTR3, CASQ1, COL6A1, GPR171, MOB3C, CDCA7, MSX2, CLRN3, DMRT3, TSC22D3, HARBI1, KCNK6, JPH1, S100A12, APOE, H2AC6, ENPP3, CAMKK1, KRT71, FRMD3, WHRN, FBLN2, CPM, COL15A1, GPR83, SBK1, PHF21B, ATCAY, SGO1, C6orf163, KITLG, LOXHD1, LY75, DAO, PTCH2, AKAP7, CXCL10, ASPM, ISM1, LAP3, LRRC75A, NCAM1, EGFL7, ZRANB1, ABCG1, CCM2L, PRKAR1B, TOP2A, APC, C1orf105, SATB2, CORO2B, NFASC, ATG9B, ITPRIPL2, TMIGD1, SLC16A5, NIM1K, FAM180A, SHISA7, PTH2R, TMEM63C, ATP13A2, MYCN, SYBU, CHD1L, HCN1, SHISAL2B, TRAPPC3L, DOK1, GUCY2D, LRRC73, CORT, STC1, CA4, MFSD12, DCT, SERPINC1, NDRG4, ADGRF5, CRHBP, MYORG, PRR16, CARS1, CD93, MIPEP, SCRN1, THSD4, MYRIP, DLX6, MANBA, MORN4, MRC1, GJA8, DSG4, MMP15, SH2D5, KCNK9, GATA2, TRIM63, HES6, CERK, E2F7, ALCAM, H1-2, FOXO6, VASH1, ACTBL2, MATN1, CAV2, LMOD1, BAALC, NYAP2, LRRN3, ZNF239, CCDC88C, KRT32, TPK1, CCDC186, ENDOU, GSC2, SCRG1, ELOVL3, C11orf97, LYNX1, NECAB3, SP6, FGL2, TGIF1, PLA2G2E, FOSL2, SMCP, GSX2, GAL3ST1, KHDRBS3, LRTM2, SAPCD2, MYCL, ASB9, UAP1, C5orf47, NAV1, MREG, LYPLA2, ARHGAP33, CDA, LMO2, POU2F2, NRCAM, H3C6, PLK3, KRTAP24-1, GPT2
Column: Table3.XLSX-Sheet1-Unnamed_11
Caption: Click here for additional data file

Genes (256): LYN, LHX9, FETUB, OPCML, SLC2A5, CCDC175, THPO, C2CD4D, SPIN4, STRA6, GJA5, EFCAB8, CRHR2, PENK, NPHS1, CHST4, FIBCD1, AJAP1, NFASC, KCNT1, LIF, NRAP, SERTM1, NPFFR2, ADAMTS20, MYO3B, RAI2, CFAP74, DDX60, SHROOM4, PDE4B, OMD, DCBLD2, GABRB1, RAB39B, CDH5, PDGFRA, MAN1C1, ZAR1, CEP15, CYP2S1, PTCHD4, CA4, HFM1, ZNF467, PALM3, HABP2, USH1C, EMCN, MYOZ1, PLCZ1, NPC1L1, SDSL, ADAM22, DCST1, ALDH8A1, PTCHD1, LPIN1, ADGRD1, KCNK2, UNC13C, KDR, LIPE, RERGL, MAL, ADAM32, IL15, SLC17A4, STK32A, RGS14, DNER, TREH, CELF4, HENMT1, LRRN3, JAKMIP3, PROX2, CCR1, FOXE1, SERTM2, NXNL2, S100A8, CYYR1, TREML2, BMP15, TAFA1, ELN, KRT4, IL10, CCR5, RUFY4, AASS, PCLO, NEFL, NTS, SLC5A1, LPAR1, ANKEF1, FLVCR2, LNP1, PAX1, ADGRL4, VWCE, SLC22A16, ATP6V1C2, NTRK2, RNF150, PTPRU, GRIK3, PPEF2, SH3GL2, FBLN2, RBPJL, SCGN, OPALIN, LOXHD1, CFAP100, XKR4, TREM2, FAM181B, OLFML3, AWAT2, HOXA5, EGR4, NPY5R, ADGRG3, ADAMTS19, PDCL2, APLN, CLEC14A, PCDH12, DCC, MS4A10, GSG1, C6orf163, SERPINA5, HS6ST2, SEPTIN12, EDIL3, CXCL8, NPY1R, LRRC8C, THBS2, TMPRSS11B, PNCK, SORCS3, SBSPON, RIMS3, SULT1A3, ADGRF5, SEMA6D, MMP7, SOAT1, TINAG, MLIP, SPATS1, UPK2, ISLR, CRISP3, ASB16, SUSD5, IGSF9B, TMPRSS11F, EPOP, TNC, PADI4, PELI2, TEK, ANGPT2, SFRP2, NDST3, GPR12, RSAD2, HS3ST5, NTF3, TRMT9B, PLAUR, FLT1, KCNC4, IGF2BP3, NMU, GPRC5A, DPRX, TTC6, DUOX2, BTBD16, KCNN2, NAV3, EYA2, GMFG, GRIA3, PSMB11, GRIN2A, PPM1J, GALNT10, LRRC9, CIB4, B3GALT2, SGCA, CRTAM, GPR50, ADA, SFTPA1, RDH10, LIMS2, CHRD, NTSR2, SNX10, BPIFB4, GAST, COL8A2, FOXQ1, TMEM26, MYOCD, RGCC, CCL26, SLC10A2, EMILIN2, TMEM212, USP18, HS3ST3B1, DIO3, COLEC12, ATCAY, CCDC69, XIRP1, NPTX2, GAL, ATF3, ADAM23, LCK, KANK4, H2AC1, CCL22, SYT6, PLVAP, SLC10A4, ANKRD66, TLL2, CDH22, RTN1, TMEM61, S100A12, RPGRIP1, SGSM1, NEXMIF, SLC24A2, SDS, AHSG, TMEFF2, ABCB11, GAD2, STC2, STEAP4, FOXF1, FLT4
Column: Table8.XLSX-Sheet1-Unnamed_11
Caption: Click here for additional data file

Genes (304): XKR4, FEM1B, PDE6C, LTA, GGN, NDUFAF4, DLD, RRAD, ARHGDIB, PSMD10, CPAP, TIMM50, UFL1, LHX5, ERICH4, SH3BGR, CIMIP1, CIART, TCEA1, ABCG2, TUBB1, STPG2, COG6, KLHL35, ZMYND12, SIAE, ZC3H12D, DERPC, MIS18A, ZNF287, KHDRBS3, RAB3A, ZCCHC7, COMMD6, C5orf52, GPR18, DNAH17, TIPIN, TAF4B, PXDN, SFMBT1, RUFY3, GRK3, MFF, PUM3, ZMYM5, ASTL, SRGN, MACROD2, ASB11, MYBPC3, FBXL16, SLC25A21, RNF111, HAS3, CDKN1C, BMERB1, SERINC3, TMC4, EPB41L5, IZUMO1, DHDDS, MAIP1, AKR1C2, RANBP9, NR2C1, WDCP, PIGH, LRRC8C, LOXL2, DCHS1, GRM4, HNRNPD, NDC1, GDI1, DDX25, ARHGEF19, JAK3, GALR2, GFRA2, ARPC2, DNTT, IFT22, TMEM253, HELZ, SHQ1, MED23, PRDX4, ALX3, SLC15A3, EGR4, NELL2, ACOT12, SPACA9, SORCS2, SYT12, FBXW11, UBE2J1, ERAP2, TSPEAR, INTS2, CREB3, GBX1, ALDH3B2, ZC3H7A, ABHD18, IGSF9B, LYNX1, SLC10A4, LXN, MRC1, LIF, GDF1, COL9A3, JOSD1, RBBP8, ST8SIA1, STK26, SREK1IP1, PRSS53, LYSMD4, TNNT3, ESRRB, PIK3CB, UNC5D, EPC2, IFT81, PNCK, RAD21, OLFML2B, COMMD10, LPCAT1, CFAP46, DMGDH, DAZAP2, TESPA1, SV2A, SNED1, ADAM33, PGAP6, RXFP4, DCTN6, TRIM72, ZMYND19, PCDH12, DRC11, NECTIN4, PNPLA6, WHRN, ERCC8, CDH4, OSBP2, TRIM13, TMEM59, DAGLA, CDK5RAP2, NDST1, WEE2, TMX3, C8orf34, SYNGR4, PRSS35, ZNF599, HCN1, CERK, SENP6, EBI3, SLC16A5, GSAP, BST2, C16orf90, GJA4, UTP15, ZNF12, FATE1, SPHKAP, MAMLD1, RGS6, THRAP3, POLR1B, TMEM213, HID1, SYT11, TMEM132A, CHRNA4, CCDC8, NOBOX, CD38, KLK7, LRRC70, INO80, ZDHHC8, SYCP1, TSPAN3, AVL9, AIF1, ETV4, CHRM2, LOXL1, OTOP3, IRF2BP2, CD9, IFITM5, SPRY1, LGALS3BP, PTK7, STT3A, NTPCR, VOPP1, NR6A1, ZNF236, KIFC2, NMBR, IL18RAP, DCP1A, MYO6, ZFAT, RTRAF, ZFP64, PPP2R5E, AKIP1, AGTR1, TBC1D10C, SPATA7, ARL6IP5, UBB, SPNS3, AMBN, H6PD, PPM1E, VSTM5, TRMT61B, GMFG, ZFP2, RPP30, FAM194C, OLFM3, CHST2, POLDIP2, DOK5, RBAK, CCDC42, KCNH2, CCDC18, SNRPA1, MATN1, NRN1L, ZNF451, NXT2, ZNF668, ZMAT1, C18orf21, PIK3CG, KCNT2, ANKRA2, NFU1, VWCE, ORAI2, SHLD2, TNFRSF13B, PLEKHA1, A2M, TMEM51, TTC24, USP49, VBP1, SLC6A7, URI1, OPA1, PDE6A, SH2B2, DYRK1A, DIRAS2, NDFIP1, XK, TRIM50, OAF, OPRK1, UBE2A, GATA2, NTM, KATNA1, DOK2, DYNLRB1, KRT4, FOXJ3, RHOU, CFAP68, NAB2, TAGLN, RBM48, SAFB2, GMPS, TASP1, ZFPM1, TOMM20, NPR1, THEM6, KNG1, ODF2L, PNPLA7, SPA17, SPATS2, PITPNB
Column: Table11.XLSX-Module_Purple-Unnamed_1
Caption: Click here for additional data file

Genes (94): CFAP58, PCMTD2, KLHL20, USP50, THAP2, ZKSCAN5, CIMAP2, RAMP2, TTC9B, OS9, ZNF644, CYP1A1, MFN1, DIS3L2, HFM1, FGFR1OP2, SIRT3, SERPINA4, SRSF7, LY6G5C, TFR2, C1orf198, C1QTNF7, YPEL1, ZNF165, LURAP1, LRRD1, BMPR2, CAMK4, ZNF45, TMOD4, SELENOV, ZNF768, AOPEP, GLT8D1, CRIP3, PTPN3, ANGEL1, CYP4F3, PRPF8, N4BP2L1, SLC35B3, ZNF566, LOXL3, VEPH1, FPGT, MPZL1, WDR31, NCK1, SLC22A13, CHIC1, TSPAN2, IFNL1, UBFD1, CPE, HSPB6, DRC7, LRRC8B, PGAP3, CD28, CASP8, UBAP1L, RALGAPA2, CCDC39, RHBDD3, LHFPL4, CNR1, MLNR, ITPR1, MTRFR, ZNF322, FLRT2, DNAJB12, RAB3B, TTC21B, MUC13, ZFC3H1, LSM6, CHSY3, LCORL, CXCL14, UPF3B, LAMA1, PAK6, ALG2, CHORDC1, SMAD9, GORASP2, PIK3CA, WDR73, PTPN7, INHBA, SWT1, VIT
Column: Table11.XLSX-Module_Sienna3-Gene_name
Caption: Click here for additional data file

Genes (282): PLAU, CARS2, MINAR1, PLAC8L1, NUDT14, PLTP, USP8, GPAT3, CCDC12, SLC45A4, PKIB, RAB20, GLI4, TAFA5, RNPEPL1, PHACTR1, YTHDC2, TMEM161B, CLPP, PODXL2, RBCK1, CHRNE, OXCT1, ERBB2, MGMT, TIMMDC1, SCAND1, MMP16, ETFB, WRAP73, CHPT1, VPS35L, TRPM2, ENDOG, FIS1, TEF, ZNF577, CROCC2, BRAT1, CDIPT, SPI1, ECPAS, SGSH, STC1, KLHL36, MELTF, CMTM8, SURF6, SH3BP2, MAFK, MEOX1, OGFOD3, SIVA1, FANCI, PDE8A, DHRS3, HSP90B1, SEC24D, IRX5, TP53I13, KIT, YAE1, CAPN10, FTO, BAD, RBM11, CYBA, FOXL1, TSPAN1, TCEANC2, RAB5C, EHHADH, ANKRD2, CD151, ZNF282, MASP1, TMEM102, MEIS3, OGFR, HGH1, SATB1, ANKRD16, VIRMA, TMPRSS3, SAMD12, DCAF1, NECAP1, RGCC, PITPNM1, MRPL12, SPSB2, NF1, CDKL3, TMEM192, POU4F1, MMP13, TFF3, TLE5, LRRC56, GGT6, GNPDA1, NOXO1, ZNF232, ARF4, MEX3D, TRMT10A, CORO1B, FAM227B, SLC12A9, SDCBP2, TMEM53, ALDH3A1, MMS19, PIBF1, TNK1, ARVCF, ITGA2, RNASEH2A, ZBTB47, TRIM8, CABP4, CTSW, MISFA, TSSK6, BRD9, TUBGCP3, B4GALT5, IDUA, SHPRH, RELN, MAST2, ADGRL4, ACRBP, TMPO, LRFN5, LZTS2, AKAP5, LRRC47, CPSF2, THBS3, ABHD8, ADGRE5, WDR91, BPNT2, SST, ARL8A, TFDP1, KLK15, ADO, UBE2G2, CNOT6, ZBTB17, CLTB, GALK2, IRF2BP1, UNC5A, CD82, CCDC154, CFAP70, EEF1A2, FUS, TMPRSS4, ZFYVE1, TUBGCP5, PBXIP1, HEPACAM2, ACCS, SLC49A3, SAP30BP, RNF220, JMJD6, HEATR5B, ZBTB12, SLC2A4RG, EFCAB14, BSCL2, BRD3, EIF4G2, CCDC80, RBM17, MSH2, B3GNT2, ISG20L2, VAMP4, RTN4R, RAB14, ZNF584, PCBP4, SORBS3, ITM2C, TRIM3, MRPS2, MLKL, SMIM5, MED9, YTHDF1, MYCT1, OXSM, RAB19, SDF4, AKT1, SLC24A1, FN3K, LENG9, PURA, KIZ, IRX3, C5orf63, TPD52L2, CDKL2, PDCD4, PAAF1, LGI4, CLGN, WDR5, VWA1, MRPS5, SHANK2, C19orf25, C1orf35, CDK7, B9D1, GRK1, FBXL20, TNFRSF1A, UTP6, DCXR, RPL10A, TMEM109, PHKA2, SYCP3, LEMD2, C16orf46, RNASEL, SEC31A, TUBGCP4, PTGES2, AIP, SCFD2, PIP5K1A, TMEM201, HSP90AB1, MATN4, MRPL54, TPGS1, PLSCR3, LRFN4, WDR81, BCAR1, SPOUT1, AK1, CRISPLD1, GNB1, STRADA, TNFRSF17, FAM169A, PCDH1, SLC25A20, GNPAT, BTD, DPH7, TMEM160, SLC35B4, INHA, KIF4A, IDI1, CEP97, SLC47A2, CKS2, RAMP1, CHCHD3, SLC35A2, RIMS2, UPK3A, TMEM237, UBALD2, HAX1, SLC26A1, ADAM19, NOXA1, ZNF106, CEBPD
Column: Table11.XLSX-Module_Cyan-Gene_name
Caption: Click here for additional data file

Paper: PMC10282778 (part 2 of 2)
